Paper: PMC8998927
Source: Rummagene, which extracts columns of genes from supplementary tables. Genes are given as human symbols even where the study used another organism, and not in the table's order.

Column: ijms-23-03646.nxml--Gene_Name
Caption: in neurons are largely unknown. Nevertheless, the Pathways Common website lists seven transacting factors (**Table 1**)  List of genes showing the interaction and regulation of SYNGR3 (referenced from Pathways Common (https://www.pathwaycommons.org/), a public pathway and interaction database, accessed on 1 March 2022) [7]. The seven transacting factors which exert control of SYNGR3 transcription are highlightedACSF2ATF2ATF3ATF4ATP1B4CREB1E4F1EHHADHESR2GAD2GLP1RHSBP1L1IRF3JUNMAPTMIDNMPP1NDRG4NOGPLIN3PNKPSH3GLB1SLC39A9SPG21TTPA
Genes (25): ACSF2 ATF2 ATF3 ATF4 ATP1B4 CREB1 E4F1 EHHADH ESR2 GAD2 GLP1R HSBP1L1 IRF3 JUN MAPT MIDN MPP1 NDRG4 NOG PLIN3 PNKP SH3GLB1 SLC39A9 SPG21 TTPA
